Paper: PMC11063756
Gene lists read by software from the paper's tables and supplementary files (Rummagene). Names were converted to human gene symbols, whatever the organism studied; row order is not kept.

Column: ol-27-06-14413.nxml-Table_II-Gene
Genes (5): ARF3 ARF1 ARF5 ARF6 ARF4
